Paper: PMC9673803
Gene lists read by software from the paper's tables and supplementary files (Rummagene). Names were converted to human gene symbols, whatever the organism studied; row order is not kept.

Column: IANN_54_2095665.nxml--Target
Caption: 5(B)) and the docking scores of key constituents and hub targets were shown in **Table 2**  The docking scores of key constituents and hub targets(kcal/mol)STAT3CXCL8IL6CXCL12TNFRELATP53PTPN11EGFR
Genes (9): CXCL12, CXCL8, EGFR, IL6, PTPN11, RELA, STAT3, TNF, TP53

Column: IANN_A_2095665_SM8193.xlsx-Supplement_Table_3-Supplement_Table_3_Targets_in_JJFZLZ_and_UC
Caption: Supplemental Material  Click here for additional data file
Genes (1937): AANAT, ABAT, ABCA1, ABCB1, ABCB11, ABCC1, ABCC11, ABCC2, ABCC4, ABCF1, ABCF2, ABCF3, ABCG2, ABHD10, ABHD11, ABHD14A, ABHD14B, ABHD4, ABHD5, ABL1, ABL2, ACACA, ACACB, ACCS, ACCSL, ACE, ACE2, ACHE, ACKR3, ACLY, ACO1, ACO2, ACOT11, ACOT12, ACOT7, ACP1, ACP3, ACR, ACSF2, ACSF3, ACTA1, ACTA2, ACTB, ACTBL2, ACTC1, ACTG1, ACTG2, ACTL10, ACTL6A, ACTL6B, ACTL7A, ACTL7B, ACTL8, ACTL9, ACTR10, ACTR1A, ACTR1B, ACTR2, ACTR3, ACTR3B, ACTR3C, ACTR8, ACTRT1, ACTRT2, ACTRT3, ACVR1, ADA, ADA2, ADAM17, ADAMTS10, ADAR, ADARB1, ADARB2, ADAT3, ADCY2, ADCYAP1, ADCYAP1R1, ADD1, ADD2, ADD3, ADGRL1, ADGRL2, ADGRL3, ADH1A, ADH1B, ADH4, ADH5, ADH7, ADIPOQ, ADK, ADM, ADM2, ADORA1, ADORA2A, ADORA2B, ADORA3, ADRA1A, ADRA1B, ADRA1D, ADRA2A, ADRA2B, ADRA2C, ADRB1, ADRB2, ADRB3, ADSS1, ADSS2, AFF4, AFM, AFP, AGBL3, AGBL4, AGBL5, AGL, AGR2, AGT, AGTPBP1, AGTR1, AGTR2, AGXT, AGXT2, AHCY, AHCYL1, AHCYL2, AHR, AHSA1, AIFM1, AIMP1, AKAP12, AKR1A1, AKR1B1, AKR1B10, AKR1B15, AKR1C1, AKR1C2, AKR1C3, AKR1C4, AKR1D1, AKR1E2, AKR7A2, AKR7A3, AKT1, AKT2, ALB, ALDH16A1, ALDH1A1, ALDH1A2, ALDH1A3, ALDH1B1, ALDH1L1, ALDH1L2, ALDH2, ALDH3A1, ALDH3A2, ALDH3B2, ALDH4A1, ALDH5A1, ALDH7A1, ALDH8A1, ALDH9A1, ALG1, ALG11, ALG2, ALG5, ALKBH5, ALKBH8, ALOX12B, ALOX15, ALOX5, ALPG, ALPI, ALPL, AMBP, AMD1, AMH, AMPD1, AMPD2, AMPD3, AMY1A, AMY2A, AMY2B, AMZ1, AMZ2, ANG, ANKRD1, ANPEP, ANTKMT, ANXA1, AOC2, AOC3, APAF1, APIP, APLNR, APOA1, APOB, APOBEC3F, APOBEC3G, APOE, APOH, APOM, APP, APRT, APTX, AR, ARF1, ARF6, ARHGDIA, ASGR1, ASIC1, ASIC2, ASIC3, ASIC4, ASIC5, ASPH, ASPN, ATAD5, ATG7, ATM, ATOX1, ATP5F1B, ATP6V1B1, ATP6V1B2, ATP7A, ATP7B, ATP8A1, ATXN2, AUH, AURKA, AURKB, AVP, AVPR1A, AVPR1B, AVPR2, AXIN1, AXIN2, B2M, B3GALT4, BACE1, BAD, BAX, BAZ2B, BCAT1, BCAT2, BCHE, BCKDHA, BCL2, BCL2A1, BCL2L1, BCL2L14, BCL2L2, BDH1, BDH2, BDKRB1, BDKRB2, BDNF, BGN, BHMT, BIRC2, BIRC3, BLM, BMP10, BMP15, BMP2, BMP3, BMP4, BMP5, BMP6, BMP7, BMP8A, BMP8B, BOK, BRAF, BRCA1, BRIP1, BRS3, BRSK1, BRSK2, BUD23, C2orf81, C3, C3AR1, C4BPA, C4BPB, C5, C5AR1, C8G, CA1, CA10, CA11, CA12, CA13, CA14, CA2, CA3, CA4, CA5A, CA5B, CA6, CA7, CA8, CA9, CAB39, CACNA1B, CACNA1S, CAD, CALCA, CALCB, CALCR, CAMKK1, CAMKK2, CARNS1, CASP1, CASP3, CASP7, CASP8, CASP9, CAV1, CBR1, CBR3, CBR4, CBS, CBX1, CCKAR, CCKBR, CCL19, CCL2, CCL20, CCL21, CCL25, CCL27, CCL28, CCNA2, CCNB1, CCND1, CCND3, CCNT1, CCR1, CCR10, CCR2, CCR3, CCR4, CCR5, CCR6, CCR7, CCR8, CCR9, CCS, CD14, CD1D, CD1E, CD207, CD209, CD40LG, CD44, CD55, CD69, CD72, CD79A, CD79B, CDC14A, CDC14B, CDH1, CDH13, CDH3, CDIPT, CDK1, CDK2, CDK4, CDK9, CDKN2A, CDKN3, CDY1, CDY2A, CDYL, CELA1, CEMIP, CES1, CES5A, CFLAR, CFTR, CHAC1, CHAC2, CHAT, CHDH, CHEK1, CHEK2, CHI3L1, CHI3L2, CHIA, CHIT1, CHKA, CHKB, CHODL, CHRM1, CHRM2, CHRM3, CHRM4, CHRM5, CHRNA2, CHRNA7, CHUK, CKS1B, CKS2, CLCN1, CLCN2, CLCN3, CLCN4, CLCN5, CLCN6, CLCN7, CLCNKA, CLCNKB, CLDN4, CLEC11A, CLEC12A, CLEC12B, CLEC18A, CLEC18B, CLEC18C, CLEC19A, CLEC1A, CLEC1B, CLEC2A, CLEC2B, CLEC2D, CLEC3A, CLEC4A, CLEC4C, CLEC4E, CLEC4G, CLEC4M, CLEC5A, CLEC6A, CLEC7A, CLEC9A, CLGN, CLYBL, CMA1, CMPK2, CNP, CNR1, CNR2, COL1A1, COL3A1, CP, CPA1, CPA2, CPA3, CPA4, CPA6, CPB1, CPB2, CPO, CPOX, CPSF2, CPSF3, CR1L, CREB1, CRH, CRHR1, CRHR2, CRLS1, CRMP1, CRP, CRYM, CS, CSMD2, CSMD3, CTBP1, CTBP2, CTDSP1, CTH, CTRB1, CTRC, CTSB, CTSG, CTSK, CTSL, CTSS, CUL2, CX3CL1, CXCL1, CXCL10, CXCL11, CXCL12, CXCL13, CXCL16, CXCL2, CXCL3, CXCL5, CXCL6, CXCL8, CXCL9, CXCR1, CXCR2, CXCR3, CXCR4, CXCR5, CXCR6, CYB5A, CYB5R4, CYP17A1, CYP19A1, CYP1A1, CYP1A2, CYP1B1, CYP2A6, CYP2B6, CYP2C19, CYP2C9, CYP2D6, CYP2E1, CYP3A4, CYP4A11, CYP4A22, CYSLTR1, CYTH3, DAO, DCAF5, DCK, DCLRE1A, DCLRE1B, DCLRE1C, DCXR, DDAH1, DDC, DDX39B, DECR1, DECR2, DEGS1, DERA, DHCR24, DHFR, DHFR2, DHH, DHRS1, DHRS12, DHRS13, DHRS2, DHRS4, DHRS4L2, DHRS7B, DHRS7C, DHRSX, DIABLO, DIMT1, DIO1, DIP2A, DIP2B, DIP2C, DKK1, DLAT, DLD, DMC1, DNAJC1, DNAJC10, DNAJC12, DNAJC15, DNAJC17, DNAJC19, DNAJC9, DNM1L, DNMT1, DPEP1, DPEP2, DPEP3, DPM1, DPP4, DPYS, DPYSL2, DPYSL3, DPYSL4, DPYSL5, DRD1, DRD2, DRD3, DRD4, DRD5, DTX3L, DTYMK, DUSP1, DUSP10, DUSP12, DUSP15, DUSP16, DUSP18, DUSP19, DUSP2, DUSP21, DUSP22, DUSP23, DUSP26, DUSP28, DUSP29, DUSP3, DUSP4, DUSP5, DUSP6, DUSP7, DUSP8, DUSP9, E2F1, E2F2, EBF1, EBF2, EBF3, EBF4, ECE1, ECEL1, ECHDC1, ECHDC2, ECHS1, ECI1, ECI2, EDN1, EDNRA, EDNRB, EEF1E1, EEF1G, EEFSEC, EFEMP1, EGF, EGFLAM, EGFR, EGLN1, EHHADH, EIF2AK4, EIF6, ELANE, ELK1, ENO1, ENO2, ENO3, ENO4, ENOSF1, ENPP4, EPHA6, EPHX1, EPM2A, EPO, EPOR, EPRS1, ERBB2, ERBB3, ERBB4, ERCC2, ERG, ERP27, ERP44, ESR1, ESR2, ETNK1, ETNK2, EVA1C, EXTL2, EYA2, F10, F11, F2, F3, F7, FABP2, FABP3, FABP4, FABP5, FADD, FAHD1, FANCL, FASLG, FASN, FBP1, FBP2, FCER1A, FCER2, FCGR1A, FDPS, FDX1, FEN1, FES, FFAR1, FFAR4, FGA, FGF7, FGFR1, FGFR2, FGFR3, FH, FKBP1A, FKBP1B, FLT1, FLT3, FLT4, FN1, FOLR1, FOLR2, FOS, FOSL2, FPGS, FPR1, FPR2, FPR3, FST, FTO, FURIN, FYN, G6PD, GAA, GAL, GALM, GALNS, GALR1, GALR2, GALR3, GAPDH, GART, GBA1, GBA3, GBF1, GCG, GCGR, GCSH, GDE1, GDF1, GDF11, GDF15, GDF3, GDF5, GDF6, GDF7, GDF9, GDNF, GDPD1, GDPD2, GDPD3, GDPD4, GDPD5, GFER, GFPT1, GFPT2, GFUS, GGPS1, GHRH, GHRHR, GHRL, GHSR, GIP, GIPR, GJA1, GK, GLA, GLI1, GLO1, GLP1R, GLP2R, GLS, GLTP, GLUL, GMNN, GMPS, GNAI1, GNAI2, GNAI3, GNAS, GNAT3, GNG2, GNMT, GNPDA1, GNPDA2, GNPNAT1, GNRHR, GOT1, GPBAR1, GPCPD1, GPER1, GPR101, GPR119, GPR12, GPR135, GPR139, GPR142, GPR148, GPR150, GPR151, GPR17, GPR173, GPR176, GPR18, GPR19, GPR21, GPR22, GPR26, GPR27, GPR3, GPR37, GPR37L1, GPR39, GPR45, GPR52, GPR55, GPR6, GPR61, GPR62, GPR63, GPR65, GPR78, GPR83, GPR84, GPR85, GPR88, GPT, GPT2, GREM1, GREM2, GRHPR, GRIN2A, GRIN2C, GRIN2D, GRIN3A, GRIN3B, GRM2, GRM3, GRM4, GRM6, GRM7, GRM8, GRPR, GSK3A, GSK3B, GSR, GSTM1, GSTM2, GSTP1, GSTT2, GSTT2B, GYS1, GYS2, H6PD, HACL1, HACL2, HADHA, HAGH, HAO1, HAO2, HAS2, HCAR2, HCAR3, HCRT, HCRTR1, HCRTR2, HDHD2, HDHD5, HEBP1, HEPH, HEPHL1, HGS, HIBCH, HIF1A, HINT1, HINT2, HK2, HLA-A, HLA-B, HLA-C, HLA-F, HLA-G, HLCS, HMGB1, HMGCL, HMGCLL1, HMGCR, HMOX1, HNF4A, HNRNPD, HOGA1, HOMER1, HOMER2, HPGD, HPRT1, HPSE, HRAS, HRH1, HRH2, HRH3, HRH4, HS3ST1, HS3ST2, HS3ST3A1, HS3ST3B1, HS3ST4, HS3ST5, HSD11B1, HSD11B1L, HSD11B2, HSD17B1, HSD17B10, HSD17B11, HSD17B13, HSD17B14, HSD17B2, HSD17B6, HSD17B8, HSD3B1, HSD3B2, HSD3B7, HSDL2, HSF1, HSP90AA1, HSP90AB1, HSPA1A, HSPA5, HSPA8, HSPB1, HTR1A, HTR1B, HTR1D, HTR1E, HTR1F, HTR2A, HTR2B, HTR2C, HTR3A, HTR4, HTR5A, HTR6, HTR7, HYAL1, IAPP, ICAM1, IDE, IDH1, IDH2, IDH3A, IDH3B, IDH3G, IFFO2, IFITM3, IFNG, IGF1R, IGF2, IGFBP3, IGFN1, IGSF22, IHH, IKBKB, IL10, IL12A, IL12B, IL13, IL1A, IL4, IL4I1, IL6, IMPDH1, IMPDH2, INHA, INHBA, INHBB, INHBC, INHBE, INSIG1, INSR, INTS11, INTS9, IPPK, IRF1, ITK, ITPA, IYD, JAG1, JAK3, JCHAIN, JUN, KAT2A, KCNA1, KCNA2, KCNA3, KCNA5, KCNA6, KCNAB1, KCNAB2, KCNAB3, KCNC1, KCNH2, KCNMA1, KCNN2, KCNN4, KDM1B, KDM2A, KDM4A, KDM4E, KDR, KEL, KIF1A, KISS1R, KIT, KLK5, KLRB1, KLRD1, KLRF2, KLRG1, KLRG2, KLRK1, KNG1, KPNA1, KPNA2, KPNA3, KPNA4, KPNA5, KPNA6, KPNA7, KRAS, KRT14, KYAT1, KYAT3, L3HYPDH, L3MBTL1, LACC1, LACTB, LACTBL1, LCK, LCMT1, LCMT2, LDHA, LDHAL6A, LDHAL6B, LDHB, LDHC, LDHD, LDLR, LEFTY1, LEFTY2, LEMD2, LEMD3, LGSN, LHCGR, LHPP, LIPA, LIPF, LIPJ, LIPK, LIPM, LIPN, LMNA, LPAR1, LPAR2, LPAR3, LPAR5, LPL, LSM6, LSP1, LTA4H, LTB4R, LTB4R2, LTF, LY96, LYPLA1, LYPLA2, LYPLAL1, LYZ, MAFF, MAOA, MAOB, MAP1LC3A, MAP1LC3C, MAP2, MAP2K1, MAP2K2, MAP2K4, MAP3K5, MAP3K7, MAPDA, MAPK1, MAPK10, MAPK14, MAPK3, MAPK8, MAPK9, MAPT, MARCO, MARK1, MARK2, MARK4, MARS1, MARS2, MAT2A, MAT2B, MBL2, MBNL1, MBTPS1, MC1R, MC2R, MC3R, MC4R, MC5R, MCEE, MCHR1, MCHR2, MCL1, MCRIP1, MDH1, MDH1B, MDH2, MDM2, MDM4, ME1, ME2, ME3, MELTF, MET, METAP1, METAP1D, METAP2, METTL21C, METTL27, MFRP, MGAM, MIF, MIOX, MLNR, MMACHC, MME, MMEL1, MMP1, MMP13, MMP2, MMP3, MMP8, MMP9, MOCS3, MPC1, MPC2, MPHOSPH8, MPO, MR1, MRC1, MRPL1, MRPL4, MSTN, MT-CYB, MT-ND6, MTAP, MTERF1, MTHFD1, MTHFD1L, MTHFR, MTNR1A, MTNR1B, MTRR, MVK, MYC, MYLK, NAE1, NAGA, NAGLU, NANS, NAPEPLD, NAT1, NCEH1, NCF1, NCF2, NCOA1, NCOA2, NDOR1, NDST4, NDUFAF5, NECTIN1, NFATC1, NFE2L2, NFKB1, NFKB2, NFKBIA, NHP2, NIF3L1, NKX3-1, NLGN4X, NMBR, NME1, NME2, NME3, NME4, NME5, NME7, NME8, NMNAT1, NMNAT2, NMNAT3, NMS, NMU, NMUR1, NMUR2, NOD1, NODAL, NOS1, NOS2, NOS3, NPB, NPBWR1, NPBWR2, NPC1, NPEPPS, NPFFR1, NPFFR2, NPIPA7, NPIPB4, NPL, NPS, NPSR1, NPW, NPY, NPY1R, NPY2R, NPY4R, NPY5R, NQO1, NR0B1, NR1H3, NR1H4, NR1I2, NR1I3, NR3C1, NR3C2, NR5A1, NSDHL, NT5C, NT5C1A, NT5C1B, NT5C2, NT5C3A, NT5C3B, NT5E, NT5M, NTRK1, NTRK2, NTSR1, NTSR2, NUDT10, NUDT6, NUF2, OBSCN, OBSL1, OC90, ODC1, OGG1, OLFML1, OLFML2A, OLFML2B, OLR1, OPN1LW, OPN1MW2, OPN1SW, OPN3, OPN4, OPN5, OPRD1, OPRK1, OPRL1, OPRM1, OVGP1, OXER1, OXGR1, OXSM, OXT, OXTR, P2RX1, P2RX2, P2RX3, P2RX7, P2RY1, P2RY11, P2RY12, P2RY13, P2RY14, P2RY2, P2RY4, P2RY6, P4HB, PA2G4, PAICS, PAK2, PAM16, PAPOLA, PAPOLB, PAPOLG, PAPSS1, PAPSS2, PARK7, PARP1, PARP12, PC, PCK1, PCK2, PCMT1, PCMTD1, PCMTD2, PCNA, PCOLCE, PCSK1, PCSK2, PCSK4, PCSK5, PCSK7, PCSK9, PCYT1A, PCYT1B, PDE3A, PDE5A, PDF, PDGFRB, PDHA1, PDHA2, PDHB, PDHX, PDIA2, PDIA3, PDIA4, PDIA5, PDIA6, PDILT, PDK1, PDK2, PDK3, PDK4, PDSS1, PDSS2, PDXP, PDYN, PECR, PENK, PEPD, PGAM1, PGD, PGK2, PGLS, PGP, PGR, PHEX, PHGDH, PHOSPHO1, PI4K2A, PI4KB, PIGA, PIGL, PIK3CG, PIK3R1, PILRA, PIM1, PIN1, PKLR, PKM, PLA2G10, PLA2G1B, PLA2G2A, PLA2G2C, PLA2G2D, PLA2G2E, PLA2G2F, PLA2G5, PLA2G7, PLAT, PLAU, PLB1, PLD1, PLD2, PLD3, PLD4, PLD6, PLEKHA1, PLIN1, PLIN5, PMCH, PMM1, PMM2, PMP2, PMP22, PNOC, PNP, PNPT1, POLB, POLH, POLI, POLK, POLL, POMC, PON1, PON2, POR, POTEE, POTEI, POTEJ, PPA1, PPA2, PPARA, PPARD, PPARG, PPARGC1A, PPBP, PPEF1, PPEF2, PPIAL4D, PPIF, PPM1A, PPME1, PPP2CA, PPP2CB, PPP2R5A, PPP3CA, PPP3CB, PPP3CC, PPP4C, PPP5C, PPY, PRDM9, PRDX1, PRDX2, PRDX3, PRDX4, PRDX6, PRG2, PRG3, PRIM1, PRKAA1, PRKAA2, PRKAB1, PRKAB2, PRKACA, PRKACB, PRKACG, PRKAG1, PRKAG2, PRKAG3, PRKCA, PRKCB, PRKCE, PRKCH, PRKG1, PRKG2, PRKX, PRLHR, PRMT7, PRODH, PRODH2, PROKR1, PROKR2, PROZ, PRSS1, PRSS3, PSMD3, PSMG1, PTAFR, PTDSS1, PTEN, PTER, PTGDR, PTGDR2, PTGER1, PTGER2, PTGER3, PTGER4, PTGES, PTGFR, PTGIR, PTGR2, PTGS1, PTGS2, PTH, PTH1R, PTH2, PTH2R, PTHLH, PTK2, PTPA, PTPDC1, PTPN1, PTPN11, PTPN2, PTPN6, PTPN7, PTPRC, PTPRD, PTPRG, PTPRZ1, PUDP, PUM1, PUM2, PYGM, PYY, QRFPR, QSOX1, QTGAL, RAB9A, RAC1, RAC3, RAD51, RAD51B, RAD51C, RAD51D, RAF1, RARB, RASA1, RASGRP1, RASSF1, RB1, RBKS, RBM23, RBM39, RCL1, RDH10, RDH11, RDH12, RDH13, RDH14, RDH16, RDH5, RDH8, RECQL, REG1A, REG1B, REG3A, REG3G, REG4, RELA, REN, RET, REXO2, RFK, RGR, RGS1, RGS10, RGS11, RGS12, RGS13, RGS14, RGS16, RGS17, RGS18, RGS19, RGS2, RGS20, RGS21, RGS3, RGS4, RGS5, RGS6, RGS7, RGS8, RGS9, RHO, RHOA, RHOB, RHOC, RIDA, RIMKLA, RIMKLB, RIPK2, RNASE1, RNASE3, RNASEH1, RNH1, ROCK1, RORC, RPH3A, RPH3AL, RPIA, RPL10A, RPL4, RPL7A, RPP38, RPS12, RPS27A, RRH, RRM1, RRM2, RRM2B, RSPO1, RSPO3, RSPO4, RSRC1, RTCA, RTEL1, RTN4IP1, RUNX1, RUNX1T1, RUNX2, RUSC1, RXFP1, RXFP2, RXFP3, RXFP4, RXRA, RXRB, RXRG, S100A12, S100A4, S100A8, S100A9, S1PR1, S1PR2, S1PR3, S1PR4, S1PR5, SAA1, SAE1, SAT1, SATL1, SBSN, SCLY, SCN5A, SCNN1A, SCNN1B, SCNN1D, SCNN1G, SCT, SCTR, SDHA, SDHB, SDHC, SDR16C5, SDR42E1, SDR9C7, SDS, SDSL, SELE, SEMA3A, SEMA3C, SEMA3D, SEMA3E, SEMA3F, SEMA3G, SEMA4A, SEMA4B, SEMA4C, SEMA4D, SEMA4F, SEMA4G, SEMA5A, SEMA5B, SEMA6A, SEMA6C, SEMA6D, SEMA7A, SERHL2, SERPINA1, SERPINA10, SERPINA5, SERPINC1, SERPINE1, SERPING1, SFTPA1, SFTPA2, SFTPD, SGK1, SH2D1A, SH3BGRL, SHH, SHMT1, SHMT2, SIK1, SIK2, SIK3, SIRT1, SLC12A1, SLC12A2, SLC12A3, SLC12A4, SLC12A5, SLC12A6, SLC12A7, SLC12A8, SLC12A9, SLC13A1, SLC13A2, SLC13A3, SLC13A4, SLC13A5, SLC16A1, SLC16A3, SLC16A4, SLC16A5, SLC16A6, SLC16A7, SLC16A8, SLC19A1, SLC22A1, SLC22A2, SLC22A4, SLC22A5, SLC22A8, SLC25A1, SLC25A10, SLC25A11, SLC28A1, SLC28A2, SLC28A3, SLC29A1, SLC29A2, SLC29A3, SLC29A4, SLC2A2, SLC2A4, SLC35G3, SLC39A5, SLC44A1, SLC44A2, SLC44A3, SLC52A1, SLC5A1, SLC5A12, SLC5A2, SLC5A5, SLC5A6, SLC5A7, SLC5A8, SLC6A4, SLC7A1, SLC7A10, SLC7A11, SLC7A13, SLC7A14, SLC7A2, SLC7A3, SLC7A4, SLC7A5, SLC7A6, SLC7A7, SLC7A8, SLC7A9, SLCO1A2, SLCO1B1, SLCO1B3, SLCO2B1, SLPI, SMAD3, SMARCA2, SMN1, SMPD1, SNCA, SND1, SNRPB, SNRPD3, SNU13, SNX27, SOAT1, SOAT2, SOD1, SOD2, SOD3, SORCS1, SORD, SOX4, SP1, SPAG6, SPEG, SPHK1, SPINK1, SPP1, SRC, SRD5A1, SREBF1, SREBF2, SRPK1, SRPK2, SRPK3, SRPRA, SSH1, SSH2, SSH3, SST, SSTR1, SSTR2, SSTR4, SSTR5, STAT1, STAT3, STAT6, STAU1, STAU2, STEAP3, STK33, STRADA, STYX, STYXL1, SUCNR1, SULT1E1, SUV39H1, SYK, TAAR1, TAAR2, TAAR5, TAAR6, TAAR8, TACR2, TACR3, TALDO1, TAPBP, TARDBP, TAS2R1, TAS2R10, TAS2R13, TAS2R14, TAS2R16, TAS2R19, TAS2R20, TAS2R3, TAS2R30, TAS2R31, TAS2R38, TAS2R39, TAS2R4, TAS2R40, TAS2R41, TAS2R42, TAS2R43, TAS2R46, TAS2R5, TAS2R50, TAS2R60, TAS2R7, TAS2R8, TAS2R9, TAT, TATDN1, TATDN2, TATDN3, TBXA2R, TBXAS1, TDO2, TDP1, TF, TFB1M, TFB2M, TFRC, TGFB1, TGFB2, TGFB3, TGFBR2, THBD, THRB, THTPA, TIMP1, TK1, TLR2, TLR4, TMIGD3, TMX3, TNF, TNFRSF10A, TNFRSF10B, TNFSF13B, TNS1, TNS3, TOP1, TOP2A, TOP6BL, TP53, TPBG, TPI1, TPP2, TRDMT1, TRHR, TRMT5, TRMT9B, TRPA1, TRPM4, TRPV1, TSG101, TSHR, TSSK1B, TST, TTN, TXN, TXN2, TXNDC11, TXNDC16, TXNDC2, TXNDC5, TXNDC8, TXNDC9, TYMS, TYR, TYW1, TYW2, UBA1, UBA2, UBA3, UBA5, UBA6, UBA7, UCK1, UCK2, UEVLD, UGT1A1, UGT1A10, UGT1A4, UGT1A6, UGT1A7, UGT1A8, UGT1A9, UGT2A1, UGT2B10, UGT2B15, UGT2B17, UGT2B28, UGT2B4, UGT2B7, UMPS, UNG, UPP1, UQCRFS1, USP1, USP15, UTS2R, UXS1, VARS1, VCAM1, VEGFA, VIP, VIPR1, VIPR2, VPS16, VPS33A, WDR36, WDTC1, WRN, XBP1, XDH, XIAP, XPNPEP1, XPNPEP2, XPNPEP3, XRCC3, YARS1, YWHAH, ZFYVE1, ZFYVE19, ZMAT5, ZNF716, ZP3

Column: IANN_A_2095665_SM8193.xlsx-Supplement_Table_3-Unnamed_1
Caption: Supplemental Material  Click here for additional data file
Genes (1084): ABCA1, ABCA12, ABCA4, ABCB1, ABCC2, ABCC6, ABCC8, ABCD1, ABCG8, ABHD12, ABHD5, ACADM, ACADS, ACADVL, ACE, ACOX1, ACTA1, ACVR1, ACVR2B, ADGRV1, ADIPOQ, AFG3L2, AGA, AGL, AGPAT2, AGPS, AHI1, AIPL1, AIRE, AKT1, AKT2, ALB, ALMS1, ALOX5, ALPL, AMACR, AMER1, ANK1, ANKH, ANO5, AP1S2, AP3B1, APC, APOB, APOH, APP, APRT, AQP2, AR, ARG1, ARID1B, ARL2BP, ARSA, ARSB, ASAH1, ASL, ASPA, ASS1, ATG16L1, ATM, ATP12A, ATP13A2, ATP1A3, ATP2A2, ATP4A, ATP7A, ATP7B, ATRX, ATXN1, ATXN2, AURKA, AVP, AVPR2, AXIN2, B2M, BAG3, BARD1, BAX, BBS1, BBS10, BBS2, BBS4, BCKDK, BEST1, BGLAP, BLM, BMPR1A, BPI, BRAF, BRCA1, BRCA2, BSCL2, BSND, BTD, BTK, BTNL2, BUB1B, C1QTNF5, C1R, C4A, C4B, CA2, CA8, CACNA1A, CACNA1C, CACNA1F, CALCA, CAPN3, CARD9, CARMIL2, CASP1, CASP10, CASP8, CASQ2, CASR, CAT, CAV1, CAV3, CBS, CCDC39, CCK, CCKBR, CCL11, CCL2, CCL20, CCL3, CCL5, CCM2, CCN2, CCN6, CCND1, CCR1, CCR3, CCR5, CCR6, CCR9, CD14, CD28, CD320, CD36, CD4, CD40, CD40LG, CD55, CD79A, CD80, CD8A, CDH1, CDH23, CDK4, CDK6, CDKN1A, CDKN1B, CDKN2A, CDKN2B, CDON, CDX2, CEBPA, CELA1, CEP290, CFAP418, CFB, CFC1, CFH, CFTR, CHAT, CHD7, CHGA, CHKB, CHM, CHRNB2, CHRNE, CHUK, CIB2, CIITA, CILK1, CISD2, CLCN1, CLCN5, CLCN7, CLDN14, CLDN16, CLDN18, CLDN2, CLDN4, CLEC7A, CLN3, CLN5, CLN6, CLN8, CLP1, CLPP, CLRN1, CNGA3, CNGB3, CNTN1, CNTNAP2, COCH, COL10A1, COL11A1, COL11A2, COL17A1, COL1A1, COL1A2, COL2A1, COL3A1, COL4A1, COL4A5, COL6A1, COL6A3, COL7A1, COMP, COQ8A, COX10, COX6A1, CP, CPOX, CPT1A, CRB1, CRBN, CREBBP, CRP, CRTAP, CRX, CRYAA, CRYAB, CRYGD, CRYGS, CSF2, CSF3, CSRP3, CSTB, CTH, CTLA4, CTNNB1, CTNS, CTSD, CTSG, CXCL1, CXCL10, CXCL12, CXCL2, CXCL5, CXCL8, CXCR1, CXCR2, CXCR3, CXCR4, CYBB, CYP2C19, CYP4V2, DAG1, DBT, DCLRE1C, DCN, DDB2, DDC, DDHD2, DEFA5, DEFB1, DEFB4A, DES, DHCR7, DHTKD1, DIS3L2, DKC1, DLG5, DMD, DNAAF11, DNAAF3, DNAH11, DNAH5, DNAH8, DNAI1, DNASE1, DNM2, DNMT1, DNMT3B, DOCK8, DOK7, DPYD, DRC4, DSP, DUOX2, DYNC1H1, DYNC2H1, DYSF, EBP, ECEL1, EDN3, EDNRA, EDNRB, EFEMP1, EFHC1, EFNB1, EGF, EGFR, EGR2, EHMT1, EIF2AK3, EIF2B4, EIF2B5, ELANE, ELOVL4, ELP1, EMG1, ENAM, ENG, ENO1, EPCAM, EPHA2, EPM2A, EPX, ERAP1, ERBB2, ERCC2, ERCC3, ERCC4, ERCC5, ERCC6, ESR1, ETHE1, ETS1, EVC, EVC2, EXT1, F11, F12, F13A1, F2, F3, F5, F8, F9, FA2H, FAH, FAN1, FANCA, FANCC, FANCD2, FAS, FASLG, FBN1, FBN2, FCGR2A, FCGR2B, FCGR3A, FCGR3B, FERMT1, FERMT3, FGD4, FGF10, FGF14, FGF2, FGF23, FGF7, FGF9, FGFR1, FGFR2, FGFR3, FIG4, FKRP, FKTN, FLCN, FLNC, FLT3, FMR1, FN1, FOS, FOXE1, FOXL2, FOXN1, FOXP3, FRAS1, FREM2, FUCA1, FUT2, FXN, G6PC1, GAA, GALC, GALNS, GALNT12, GAMT, GAN, GARS1, GAST, GATA1, GATA3, GATA4, GBA1, GBE1, GCDH, GCG, GCK, GDAP1, GDF5, GDI1, GFAP, GHR, GHRL, GJA1, GJA3, GJA8, GJB1, GJB2, GJB3, GJB6, GJC2, GLA, GLDC, GLI3, GLIS3, GM2A, GNAO1, GNAS, GNMT, GNPAT, GNPTAB, GNRH1, GNRHR, GP1BA, GP1BB, GPC3, GPR35, GRID2, GRM1, GRM6, GRN, GRP, GSTM1, GSTP1, GUCY2C, GUCY2D, GUSB, GZMB, H2AC18, HESX1, HEXA, HEXB, HFE, HGD, HGF, HIF1A, HJV, HLA-A, HLA-B, HLA-C, HLA-DPA1, HLA-DQA1, HLA-DQB1, HLA-DRA, HLA-DRB1, HMBS, HMGB1, HMOX1, HMX1, HNF1A, HNF4A, HOXA1, HOXA13, HOXD13, HP, HPD, HPGD, HPRT1, HPS1, HR, HRAS, HRH2, HSD17B4, HSPA1L, HSPD1, HSPG2, HTT, HYAL1, ICAM1, ICOSLG, IDS, IDUA, IFNA1, IFNA2, IFNG, IFNGR1, IFT140, IFT80, IGF1, IGF2, IGHMBP2, IGSF1, IHH, IKBKG, IL10, IL10RA, IL10RB, IL11, IL12A, IL12B, IL12RB2, IL13, IL13RA2, IL15, IL17A, IL17F, IL18, IL18RAP, IL19, IL1A, IL1B, IL1R1, IL1RAPL2, IL1RN, IL2, IL21, IL22, IL23A, IL23R, IL26, IL27, IL2RA, IL3, IL33, IL37, IL4, IL5, IL6, IL6R, IL6ST, IL7R, ILDR1, INAVA, INS, INSL3, INVS, IRAK1, IRF1, IRF5, IRF6, IRGM, IRS1, ITGA2B, ITGA4, ITGA7, ITGAL, ITGAM, ITGB2, ITGB3, ITGB4, ITGB7, ITPR2, JAG1, JAK1, JAK2, JAK3, JUN, JUP, KCNA1, KCNH2, KCNJ1, KCNJ10, KCNJ11, KCNQ1, KDM5C, KERA, KIF1A, KIF1B, KIF21A, KIF7, KIFBP, KISS1, KISS1R, KIT, KLF6, KLHL40, KMT2D, KRAS, KRIT1, KRT1, KRT14, KRT16, KRT20, KRT5, KRT7, L1CAM, L2HGDH, LACC1, LAMA2, LAMB2, LAMB3, LAMC2, LAMP2, LARGE1, LBR, LCA5, LCAT, LCN2, LDB3, LDLR, LDLRAP1, LEP, LGALS3, LGI1, LIG4, LIM2, LIN28B, LIPA, LMNA, LMOD3, LMX1B, LPL, LRAT, LRBA, LRP2, LRP5, LRRK2, LRSAM1, LRTOMT, LTA, LTF, LYST, LZTFL1, LZTR1, MADCAM1, MAGEL2, MAN2B1, MANBA, MAOA, MAP2K1, MAP2K2, MAP3K7, MAPK14, MASP2, MATN3, MBL2, MC4R, MECP2, MEFV, MEN1, MET, MFSD8, MGAT2, MICA, MICB, MID1, MIF, MIP, MITF, MKI67, MKKS, MLC1, MLH1, MLH3, MLN, MMACHC, MMP1, MMP13, MMP2, MMP3, MMP7, MMP9, MMUT, MPL, MPO, MPZ, MSH2, MSH6, MSRB3, MST1, MT-CO1, MT-ND6, MTHFR, MTMR2, MUC1, MUC12, MUC2, MUC3A, MUC5AC, MUC6, MUTYH, MVK, MYBPC3, MYC, MYH6, MYH9, MYO15A, MYO5A, MYO5B, MYO6, MYO7A, MYO9B, NAT2, NBEAL2, NBN, NCF4, NDP, NDRG1, NDUFS4, NEB, NEFL, NEXN, NF1, NF2, NFE2L2, NFKB1, NFKBIA, NGF, NHLRC1, NHS, NIPBL, NKX2-3, NKX2-5, NLRP1, NLRP12, NLRP3, NMNAT1, NOD1, NOD2, NOS2, NOTCH2, NPC1, NPHP3, NPHP4, NPR2, NR0B1, NR1I2, NR2E3, NR3C2, NSD2, NYX, OAT, ODAD2, ODC1, OPA3, OPN1LW, OTC, OTOF, OTOG, PABPN1, PAPSS2, PARK7, PAX2, PAX3, PAX4, PAX6, PCARE, PCDH15, PDCD1, PDCD10, PDE4A, PDE6A, PDE6B, PDGFB, PDGFRB, PDGFRL, PDHA1, PDX1, PECAM1, PEX7, PFKM, PHEX, PHF6, PHF8, PHKA1, PHOX2B, PHYH, PIK3CA, PINK1, PITX1, PITX2, PJVK, PKD1, PKD2, PKHD1, PKLR, PLA2G2A, PLA2G4A, PLA2G6, PLAU, PLCG2, PLEC, PLG, PLP1, PMP22, PNKD, PNP, PNPLA1, POLD1, POLE, POLG, POLH, POMC, POMGNT1, POMT1, PORCN, PPARG, PPIB, PPOX, PPP1R3A, PPT1, PRF1, PRKAR1A, PRKCQ, PRKN, PRNP, PRPF3, PRPF31, PRPF8, PRPH2, PRSS56, PRTN3, PSEN1, PSTPIP1, PTCH1, PTEN, PTGER4, PTGS1, PTGS2, PTK2B, PTPN11, PTPN2, PTPN22, PTPRC, PTS, PYGM, PYY, RAB28, RAF1, RAG2, RAI1, RASGRP1, RECQL4, REEP1, REEP6, REG4, REL, RELA, RET, RFX5, RFXANK, RFXAP, RHO, RIPK1, RIPK2, RIT1, RLBP1, RNASE3, RNF168, ROR2, RP1, RP2, RPE65, RPGR, RPGRIP1, RPGRIP1L, RPS6KA3, RPS6KB1, RTEL1, RUNX2, RYR1, RYR2, S100A12, S100A8, S100A9, S1PR1, S1PR2, SALL1, SALL4, SATB2, SBDS, SCN1A, SCN3B, SCN4A, SCN5A, SCN8A, SCNN1B, SCO1, SCT, SELE, SELENON, SELL, SELP, SERPINA6, SERPINC1, SERPINE1, SERPINF1, SERPINF2, SERPINH1, SERPINI1, SGCA, SGCB, SGCD, SGCE, SGCG, SH2D1A, SH3BP2, SH3TC2, SHANK3, SHH, SIX1, SIX3, SKIC2, SLC11A1, SLC12A1, SLC12A3, SLC12A6, SLC16A2, SLC17A8, SLC19A2, SLC19A3, SLC1A1, SLC22A4, SLC22A5, SLC25A12, SLC25A46, SLC26A2, SLC26A3, SLC26A4, SLC35C1, SLC35D1, SLC39A4, SLC3A1, SLC40A1, SLC4A1, SLC4A11, SLC6A19, SLC6A4, SLC6A8, SLC7A9, SLC9A3, SLURP1, SMAD3, SMAD4, SMAD7, SMARCAL1, SMN1, SMOC1, SNAP29, SNCA, SOCS1, SOCS3, SOD1, SOS1, SOST, SOX10, SOX9, SPAST, SPG11, SPG7, SPINK5, SPP1, SPTBN2, SRC, SST, STAT1, STAT3, STAT4, STK11, STUB1, SUFU, SUMF1, SURF1, TAC1, TACR1, TACR3, TAP2, TAPBP, TBP, TBX1, TBX22, TBX3, TBX5, TBX6, TCF4, TCIRG1, TCOF1, TDP1, TECTA, TERT, TF, TFAP2B, TFF1, TFF2, TFF3, TFR2, TGFA, TGFB1, TGFBR1, TGFBR2, TGM1, THAP1, THRB, TIMP1, TIMP3, TINF2, TJP1, TLR1, TLR2, TLR3, TLR4, TLR5, TLR6, TLR9, TMC1, TMEM67, TNF, TNFAIP3, TNFRSF1A, TNFRSF1B, TNFSF15, TNNC1, TNNI2, TNNI3, TNNT1, TNNT2, TOR1A, TP53, TP63, TPI1, TPMT, TPO, TPP1, TREM1, TREX1, TRIM32, TRIM37, TRIP11, TRPC6, TRPS1, TSC1, TSC2, TSHR, TTC7A, TTN, TTPA, TTR, TUBB2B, TUBB3, TULP1, TWIST1, TYK2, TYMS, TYR, UBAC2, UBE3A, UBIAD1, UBR1, UCN, UGT1A1, UMOD, UROD, UROS, USH1G, USH2A, VCAM1, VCP, VDR, VEGFA, VHL, VIP, VIPAS39, VPS13A, VPS33B, VPS35, VWF, WAS, WDR35, WFS1, WHRN, WNT7A, WRN, WT1, XDH, XIAP, XPA, XPC, ZAP70, ZDHHC9, ZEB2, ZFP90, ZFPM2, ZFYVE26, ZIC2, ZIC3, ZMYND10

Column: IANN_A_2095665_SM8193.xlsx-Supplement_Table_3-Unnamed_2
Caption: Supplemental Material  Click here for additional data file
Genes (279): ABCA1, ABCB1, ABCC2, ABHD5, ACE, ACTA1, ACVR1, ADIPOQ, AGL, AKT1, AKT2, ALB, ALOX5, ALPL, APOB, APOH, APP, APRT, AR, ATM, ATP7A, ATP7B, ATXN2, AURKA, AVP, AVPR2, AXIN2, B2M, BAX, BLM, BRAF, BRCA1, CA2, CA8, CALCA, CASP1, CASP8, CAV1, CBS, CCKBR, CCL2, CCL20, CCND1, CCR1, CCR3, CCR5, CCR6, CCR9, CD14, CD40LG, CD55, CD79A, CDH1, CDK4, CDKN2A, CELA1, CFTR, CHAT, CHKB, CHUK, CLCN1, CLCN5, CLCN7, CLDN4, CLEC7A, COL1A1, COL3A1, CP, CPOX, CRP, CTH, CTSG, CXCL1, CXCL10, CXCL12, CXCL2, CXCL5, CXCL8, CXCR1, CXCR2, CXCR3, CXCR4, CYP2C19, DCLRE1C, DDC, DNMT1, ECEL1, EDNRA, EDNRB, EFEMP1, EGF, EGFR, ELANE, ENO1, EPM2A, ERBB2, ERCC2, ESR1, F11, F2, F3, FASLG, FGF7, FGFR1, FGFR2, FGFR3, FLT3, FN1, FOS, GAA, GALNS, GBA1, GCG, GDF5, GHRL, GJA1, GLA, GNAS, GNMT, GNRHR, GRM6, GSTM1, GSTP1, HIF1A, HLA-A, HLA-B, HLA-C, HMGB1, HMOX1, HNF4A, HPGD, HPRT1, HRAS, HRH2, HYAL1, ICAM1, IFNG, IGF2, IHH, IL10, IL12A, IL12B, IL13, IL1A, IL4, IL6, IRF1, JAG1, JAK3, JUN, KCNA1, KCNH2, KIF1A, KISS1R, KIT, KRAS, KRT14, LACC1, LDLR, LIPA, LMNA, LPL, LTF, MAOA, MAP2K1, MAP2K2, MAP3K7, MAPK14, MBL2, MC4R, MET, MIF, MMACHC, MMP1, MMP13, MMP2, MMP3, MMP9, MPO, MTHFR, MVK, MYC, NFE2L2, NFKB1, NFKBIA, NMNAT1, NOD1, NOS2, NPC1, NR0B1, NR1I2, ODC1, OPN1LW, PAPSS2, PARK7, PDF, PDGFRB, PDHA1, PHEX, PKLR, PLA2G2A, PLAU, PMP22, PNP, POLH, POMC, PPARG, PTEN, PTGER4, PTGS1, PTGS2, PTPN11, PTPN2, PTPRC, PYGM, PYY, RAF1, RASGRP1, REG4, RELA, RET, RHO, RIPK2, RNASE3, RTEL1, RUNX2, S100A12, S100A8, S100A9, S1PR1, S1PR2, SCN5A, SCNN1B, SCT, SELE, SERPINC1, SERPINE1, SH2D1A, SHH, SLC12A1, SLC12A3, SLC12A6, SLC22A4, SLC22A5, SLC6A4, SLC7A9, SMAD3, SMN1, SNCA, SOD1, SPP1, SRC, SST, STAT1, STAT3, TACR3, TAPBP, TDP1, TF, TGFB1, TGFBR2, THRB, TIMP1, TLR2, TLR4, TNF, TP53, TPI1, TSHR, TTN, TYMS, TYR, UGT1A1, VCAM1, VEGFA, VIP, WRN, XDH, XIAP

Column: IANN_A_2095665_SM8167.xlsx-Supplement_Table_1-Supplement_Table_1_The_primer_sequences_of_Hub_genes_in_rat
Caption: Supplemental Material  Click here for additional data file
Genes (8): CXCL12, CXCL8, EGFR, IL6, PTPN11, RELA, STAT3, TP53
